Source: Rummagene, which extracts columns of genes from supplementary tables. Genes are given as human symbols even where the study used another organism, and not in the table's order.

Genes (11): SETDB1, NLRP3, FTO, KDM5B, LAG3, B2M, EZH2, JAK1, FCRL6, CXCR3, HDAC6
Column: cells-13-01383.nxml-Table_5-Drivers

Genes (14): CDKN2A, TERT, PTEN, NF1, NRAS, KRAS, CDK4, SF3B1, BRAF, RASA2, TP53, IDH1, RAC1, KIT
Column: cells-13-01383.nxml-Table_2-GeneSymbol

Paper: PMC11352263
